Paper: PMC7248516
Gene lists read by software from the paper's tables and supplementary files (Rummagene). Names were converted to human gene symbols, whatever the organism studied; row order is not kept.

Column: mmr-22-01-0297.nxml--Unnamed_0
Caption: mutations in the same gene and 11 were oligogenic (having mutations in different genes, **Table III**)  Mutation spectrum of ‘solved’ and ‘ambiguous’ cases with CHGene2TPOTGSLC26A4TRH1PROP1
Genes (9): DUOX2, DUOXA2, PROP1, SLC26A4, SLC5A5, TG, TPO, TRHR, TSHR

Column: mmr-22-01-0297.nxml--Solved_n_13_all_were_CH_with_GIS
Caption: mutations in the same gene and 11 were oligogenic (having mutations in different genes, **Table III**)  Mutation spectrum of ‘solved’ and ‘ambiguous’ cases with CHGene2TPOTGSLC26A4TRH1PROP1
Genes (5): DUOX2, SLC5A5, TG, TPO, TSHR

Column: mmr-22-01-0297.nxml--Unnamed_3
Caption: mutations in the same gene and 11 were oligogenic (having mutations in different genes, **Table III**)  Mutation spectrum of ‘solved’ and ‘ambiguous’ cases with CHGene2TPOTGSLC26A4TRH1PROP1
Genes (6): DUOX2, DUOXA2, SLC26A4, TG, TPO, TSHR
